Paper: PMC11809348
Gene lists read by software from the paper's tables and supplementary files (Rummagene). Names were converted to human gene symbols, whatever the organism studied; row order is not kept.

Column: ADVS-12-2411988-s003.docx-0-Target
Genes (5): SMC3, RPS18, SAMHD1, RAD21, SMC1A
